Paper: PMC11673540
Gene lists read by software from the paper's tables and supplementary files (Rummagene). Names were converted to human gene symbols, whatever the organism studied; row order is not kept.

Column: biomedicines-12-02656.nxml-Table_2-ISD
Genes (19): AGT, CXCL1, CXCL2, CXCL3, EDN3, GCG, HP, HR, IL13RA2, INHBB, MS4A1, MYC, NOTCH3, OSR1, PPARGC1A, PTN, SLC11A1, WNT5A, ZIC5
